Source: Rummagene, which extracts columns of genes from supplementary tables. Genes are given as human symbols even where the study used another organism, and not in the table's order.

Genes (6): C2, C5, C4A, C3, C6, C7
Column: main.nxml-Table_17-Criteria

Paper: PMC11277433
